Paper: PMC10285406
Source: Rummagene, which extracts columns of genes from supplementary tables. Genes are given as human symbols even where the study used another organism, and not in the table's order.

Column: fimmu-14-1211336.pdf-3-Gene_Name
Genes (38): SEC22B, FABP1, EIF2S1, GNS, RBM39, GMPS, GRN, CKB, RAB11A, MRPL43, GPA33, MIF, RPS20, DNASE2, SPR, H1-5, ACAA2, FCGBP, INF2, TIMCC, USP5, HSPB1, UGT1A6, MUC2, TMSB10, PDXK, H2BC15, NPM3, CTNND1, PLIN3, ZYX, RCC1, CTSD, YWHAE, HMGCS2, SMARCE1, RPL36A, EPB41L2

Column: fimmu-14-1211336.pdf-4-Unnamed_0
Genes (14): ATP1A1, CTNNA1, SEC61B, S100A11, DYNC1I2, CD9, H1-0, PSMD2, DPEP1, CTNNB1, IARS2, BSG, EPHA2, ATP1B1

Column: fimmu-14-1211336.pdf-7-Unnamed_0
Genes (30): GALNT10, MGAT2, GALNT3, AGR2, MPST, MUC6, MGAT1, PIGR, MUC17, GALNT5, GALNT7, PSMD2, ERP29, RNH1, MUC5AC, ELAVL1, GALNT2, STX3, GALNT4, CTSD, GALNT1, GALNT13, GALNT6, MUC5B, GALNT12, CDHR5, FCGBP, B3GALNT2, MUC2, MUC13

Column: fimmu-14-1211336.pdf-8-Unnamed_0
Genes (5): DCN, FAM3D, LGALS3BP, LGALS3, GPA33

Column: Table_1.xlsx-Protein_Hits-Unnamed_6
Caption: the global proteome was quantified by quantitative shotgun proteomic analysis ( Figure 1E , **Supplementary Table 1**)  Shotgun proteomics proteins from WT and MUC2 KO LS174T cells  Click here for additional data file
Genes (1299): TEX264, STX4, CD2AP, FKBP8, PABPC1, GOT2, RAB10, COLGALT1, DBNL, SCAMP1, LSM3, DPCD, CHCHD5, TNS3, MAT2A, PFN1, PRRC2C, YARS2, KIF5B, GTF2F1, CYC1, SGTA, TECR, APEH, AIP, HNRNPA3, POP1, ACTR3, TIMM13, SUCLG1, DDX46, CCDC124, CBX3, SDSL, RNF126, RPL14, MAP7, TBL2, CC2D1A, USP5, PCNT, CTBP2, HSDL2, RAB5B, DDOST, XRCC5, SRI, NDUFS5, SLC25A6, HNRNPDL, HINT1, NOP58, APRT, PYGB, ABLIM1, DHX30, IDH3A, LIMA1, CYCS, ETFB, GTF2I, IARS2, NNT, DCK, FLNA, DDX52, RBM25, RAP1A, PFN2, TUBA4A, ACSL1, SHMT2, PDCD6IP, CS, HUWE1, MRPS11, PLIN4, CMAS, FKBP3, NUDCD2, NFS1, RPS15A, LAD1, G3BP1, VWA5B2, VAMP8, SLC12A2, EIF3B, RPL36, HSPA5, SEC13, ME1, CTNNB1, MRPS18B, ANP32A, COPA, MRPL47, JPT1, RPL5, FXYD3, STX7, TFG, CAPZA2, KHSRP, DNAJA2, ALCAM, RAB5C, SCRN1, PKM, TOMM70, NAA10, FABP1, FNTA, TCERG1, EHD4, SARS2, ANXA5, EIF3E, DPP3, HMGB3, RPL3, RPL4, GSTP1, CD9, IDH1, GNG12, CSE1L, TUBA1B, SDHAF2, POLR1G, NARS1, MTDH, RPS3A, NUDT8, NDUFB6, PSAP, DEK, TST, PPIF, POLR2A, PGM1, DNPEP, YWHAB, HIGD1A, RPL30, TPR, SERPINB1, RDX, CHMP4B, VIT, ADAM10, LETM1, RRBP1, RTN3, DNAJA1, RNH1, SFPQ, ELOVL1, AIMP1, RPL11, VASP, NEDD4, KPNB1, RPS21, RAB6A, TUBB, CARM1, RAB21, STMN1, ATIC, SRSF11, MACROH2A1, CTNNA1, VAT1, SH3TC2, CNDP2, HSPA2, RPS2, GCDH, UGP2, EIF4G1, MCM2, STOML2, DKC1, COPB1, CAD, TJP2, LYAR, MRPL33, PPP1R12A, RTN4, PUM1, OLA1, TKT, DDX23, CYB5R3, SRRM2, SRRT, TRA2B, PFDN6, DNAAF5, TPT1, ALDH1B1, SRSF2, NOLC1, PCYT2, DSG2, SNRNP40, NOP56, TBC1D22A, NIPSNAP1, CIRBP, MDH2, PLP2, FLOT1, EBNA1BP2, FUS, C8orf33, RPS23, GLB1, NUP214, AHCY, TNIK, C11orf98, TMED9, PSMA4, MAPRE1, FABP5, CEP350, KRT75, FKBP4, CTSL, TFAM, MRPS7, HSPA4L, PABPN1, LMNA, H2BC11, CIAPIN1, PML, SNRPF, SON, AK3, AKR1A1, GDI2, CEACAM5, CALR, MIA3, SUMF2, TTLL12, LAMP1, RPL27, CLN6, SMNDC1, KCNN1, FCGBP, CTTN, SEC31A, TFF1, PSMB6, ITPR3, TCP1, LRRFIP2, ARG1, BLTP3A, EIF3I, PSMD2, CNOT12, PRDX6, GANAB, MVP, RPL19, DNASE2, GAPDH, ETFDH, TCF20, MRPL11, RPL18, MRPL39, USP10, ETF1, RPL32, CAND1, RABEP2, SF3B3, BCLAF1, VCP, EIF3M, VTA1, HINT2, SEC16A, HNRNPU, AGFG1, RAB1A, MRPS22, PCNA, NELFA, CD151, RSL1D1, MCCC1, PRPF19, LRPPRC, CTPS1, ECHS1, TIMM8B, CASK, ARFIP1, AK2, SARNP, FTSJ3, NUMA1, MPPE1, IMMT, AHSG, EIF2S1, GOT1, SNRPD2, UQCRH, PRDX5, RPS11, UTP18, HMOX2, PABPC1L, TMSB10, S100A14, NFAT5, ACSL5, SUB1, HDGFL2, ACAD9, MICALL2, CPNE1, ATP5PO, DNAJB6, CLINT1, NDRG1, TUBB4B, PSMC1, CHTOP, ZFR, SOD1, SIN3B, METAP1, FARSB, XPNPEP1, AGL, TMX1, MAD1L1, PEBP1, DDX5, PHGDH, ELF1, NIFK, CNBP, VARS1, CD59, NSF, HDDC2, HDLBP, DIABLO, PTMA, HSD17B4, RPL9, EMD, EIF2A, NONO, SATB1, CAST, ARHGDIA, IQGAP1, MISP, MUC5B, ACOT7, HSP90AA1, XRCC6, PDE12, PPP2R1A, RPS18, ANP32B, RAB35, LMNB1, RANBP1, PHB1, ATP6V1G1, DDX1, ITGB1, MMAB, U2AF1, CTSZ, EML4, RPS9, XIRP2, PGD, YWHAZ, ARG2, TOR1AIP1, MACROH2A2, SCFD1, ATP5ME, NDUFS1, GRHPR, ATP6V1H, DCTN2, MRPL50, MRPL38, SART3, MCM3, YAP1, GCLC, UGDH, UQCRC1, LGALS3, YWHAH, CBX5, RALY, TP53BP1, RPS24, RPLP1, CTSD, H3C1, SCAMP2, SERBP1, EEF1B2, RRP1, MCCC2, PA2G4, SLIRP, LGALS8, TXNDC17, ATP5F1B, TUBB4A, ATP5PD, TSLIG3A, TMCO1, CAT, APEX1, PARK7, MARK2, RPL21, PSIP1, IMPDH2, MRPL17, CLTC, EIF4A3, P4HB, EFTUD2, SRRM1, PREB, KDM2A, EXOSC3, ALX3, RPL31, RPL6, DYNC1H1, PSMD9, UBE2M, SF3B2, SF3A3, NQO1, SDHA, PFKM, POLDIP2, MYL6, AIFM1, ALDH2, ALDH6A1, PHPT1, CACYBP, DGLUCY, EEFSEC, CKB, MTHFD1L, TRAP1, TJP3, GART, DDAH1, EIF2S2, CNPY2, SSB, AIMP2, EIF6, ZC3HAV1, CA9, EIF5, MIF, ALDH1A2, HSD17B10, QTRT1, EPCAM, PROC, HNRNPAB, ATP1B1, HNRNPUL1, SPPL2A, ZNF207, H3C15, TSLIG3B, VPS28, RCL1, MTREX, LDHA, RPL15, ACTB, CCT8, WARS1, NAXE, SNX3, PSMD11, SPINT1, MRPL19, BAG2, DNTTIP2, MRPL23, TMPO, UBXN4, VIL1, GPS1, GPA33, MTAP, LGALS1, ASS1, WFS1, ESYT1, FH, HARS1, STRAP, RPL8, FBLIM1, LEO1, UBE2I, LAP3, GPI, RPS3, TALDO1, SRM, ZSWIM9, CSNK1D, PEPD, CORO1B, RPS20, ELAVL1, COX5A, TBCB, ALDH9A1, COX6A1, COMT, PDXK, LMO7, EEA1, EEF1D, RPL10, MRPL45, CENPV, MUC2, CFL1, FN3K, CLTA, NDUFA7, HMGB2, PLS1, SRSF1, ENO2, DHX15, ADD3, SLC3A2, RPL38, TUBB8, COASY, CTNND1, IPO4, RPS13, PLEC, GNG5, RPL23, AK1, DPYSL2, COPG1, MRPL4, RCN1, MATR3, NDUFV2, TBC1D5, METTL1, U2SURP, PTBP3, TXNL1, LDHB, SF3B1, AP2M1, UBA1, RPL7, RAB13, PRRC1, GSR, SPINT2, SRP54, FDFT1, FTL, TRMT112, TPD52, EDC4, MT-ATP8, ZDHHC20, NSDHL, YWHAG, BMS1, LRRFIP1, CCDC74B, KTN1, EHMT2, TCOF1, MYCN, PUF60, ITGA6, YWHAQ, ARPC5L, TPI1, HNRNPM, CDC37, CCAR2, CDKN2AIP, ALDH16A1, PDIA3, RPL13, SH3BGRL3, TUBB1, AGR2, ZNF384, DNAJC11, DBI, SND1, LRRC47, ALDOC, SYNCRIP, RPS19, TRIM25, HOOK1, RPS6, DECR1, COPZ1, CTBP1, NOP2, SUGT1, SAFB, PSMC2, RCC2, KRT79, PDHA1, SLC1A5, RPLP2, EIF4G2, GALE, TFRC, PNPT1, KRT19, SQSTM1, GAN, RPS28, PCCA, MRPL58, WDR1, QPRT, RAD21, ALDH18A1, MTHFD1, YARS1, YBX3, DNAJA3, HSPA8, ACTBL2, SEC61G, DSTN, PDCD4, MUC5AC, BTF3, COPS8, CPSF2, RPS12, DIP2B, PCBP1, NAP1L4, PTGFRN, UBAP2L, VAMP3, AHNAK, ATOX1, DLD, AGMAT, ATP2A2, SART1, ATXN2L, TCEA1, ERP29, DRG1, CDC42, OGDH, TPP2, ZC3H14, ACAA2, BCL10, H1-0, NCLN, ADD1, ETHE1, CCT6A, KRT18, PPID, PSMF1, EIF3F, PPP1CA, PDIA4, OSBP, DHX9, CSTF2, TOP1, SSBP1, RPN1, COX4I1, TMEM63A, SF1, SCRIB, AARS1, HNRNPH1, CCT5, SELENBP1, MRPL46, CHCHD3, BCAP31, MTCH2, AGPS, HK2, PLCD3, IVD, CCT4, ERO1A, COX6B1, ITGA2, NOL6, GFPT1, COA4, NDUFA5, NAP1L1, XRCC4, DDX21, NHP2, ALYREF, ZRANB2, EPHA2, UBE2V1, SERPINH1, SRSF6, FNBP1L, MAP4, DDX54, ABHD11, PHF6, GMFB, RBM10, TIMM44, CORO1C, NDUFS8, PES1, NDUFS6, LSR, RBM8A, EDF1, VPS51, NUCLEOLIN, HEXB, ETFA, FHL2, AMACR, HNRNPA1, TPM3, RPL29, MRPL15, LLPH, GEMIN5, KRT73, TWF1, BAZ1A, SRSF3, RPL37A, HMGCS2, H3-7, TAF15, KRT5, UPF1, TIMM8A, NAPRT, NPM1, DDX18, HIBADH, PDCD5, PLIN3, PDIA6, OXCT1, EPS8L3, HNRNPK, CAPN5, PRPF8, WDR43, TESMIN, ACADM, DBN1, RAP1B, CPT1A, PPP4R4, ZNF706, GIGYF2, PPM1G, PSMA5, MSTN, NOL7, PRKDC, H1-2, RUFY1, GPD2, DNAJC2, PRKAG2, PCMT1, GSTK1, RPS16, ADAM9, ACADVL, PDAP1, UQCRC2, DAZAP1, THUMPD1, HSP90AB1, ACAT2, FDPS, MRPS23, TOLLIP, MYH9, PAFAH1B3, ACLY, MCRIP2, SHMT1, CNN2, ADRM1, ZNF296, USP14, PKP2, DCAF13, ILF3, SRSF9, RTCB, MANF, PRDX2, SLC25A3, PDLIM1, CLIC1, PIGR, SMC2, FAU, RANBP2, SPTAN1, LAMTOR1, LMNB2, PPP1R14B, PSPC1, PSMD4, RCC1, PHF5A, CPT2, MDH1, EPHB2, PFKL, EWSR1, RAN, WDR36, LRRC59, GRPEL1, TIMCC, CLUH, ILF2, GRB2, SCAMP3, TAGLN2, YBX1, PSMA2, ACAA1, TARDBP, PSMC5, CSRP1, FUBP3, BLVRB, HEATR1, TEX15, KRT8, BSG, SFN, DNAJB1, DLST, DYNC1I2, IFT46, CD93, TCEA3, SMU1, LARS1, ATP6V1E1, ARPC5, PTGES3, EIF3A, PSMA3, NUP62, SLC2A1, PPIB, AKR1D1, ACIN1, BMP4, ME2, ATAD3A, YWHAE, HNRNPA0, PRKAR2A, USO1, FLNC, MRPL41, NCEH1, MIX23, NDUFB10, HYOU1, MMUT, DNPH1, STUB1, ACOT13, DLAT, NACA, MRPL2, MRPL43, ACP1, PXN, SEC22B, PLBD2, HNRNPD, SPTBN1, ACTR2, SFXN1, HNRNPC, ESYT2, CDH17, MARCKSL1, NUDT5, PSMC4, SPATS2, PTBP1, HCFC1, ADNP, TIMM9, KHDRBS1, PAWR, DDX39B, PDHB, RPL7A, PFAS, PARP1, STIP1, RANGAP1, STMN2, MCM6, CKAP4, CD44, DSP, VPS39, IDH3G, RAVER1, ACO2, ALDH4A1, NUDT21, SPTLC1, CDO1, IGF2BP2, HACL2, PFKP, CCNC, WNK1, RPS4X, TMOD3, ITGB4, CCT2, GNS, RPL18A, RPS29, NOP10, SNRPA, INF2, MRPL53, RUVBL2, POLDIP3, DYNC1LI2, LONP1, RPS25, RBM15, PHAX, PSMC6, ARID3B, H1-5, TRIM28, UBE2O, ASPM, SNRNP200, TRA2A, PRDX1, MUC6, GLOD4, MRPS9, PSMA1, AFG3L2, CAP1, RPL22, TUFM, TPD52L2, COX5B, LSM12, POLD1, CTR9, RPL28, PGRMC1, ATP5PB, NANS, ECH1, FBL, ALDH5A1, EEF1A2, H1-10, TLN1, CCT3, LARP1, NFXL1, HNRNPR, LSM5, ATP5MG, MLEC, P4HA1, ERP44, PPA1, PCK2, GSTO1, PYCR1, PNPO, HSPA9, CCT7, HSPB1, IDH2, PICALM, MAT2B, MUC13, AK4, CHDH, NASP, SRP14, SMC1A, SPR, PGK1, ATP1A1, THEM6, RBM3, TPM1, SEC24C, SRCIN1, HSPA4, GNB1, HSPH1, RDH11, CAPRIN1, RRS1, ACBD5, RBM39, FUBP1, GMPS, LIG1, TMEM109, PSMB7, RPS14, DNMT1, ANXA11, HNRNPH3, TOGARAM1, ACOX2, RPL23A, MYH14, CRIP1, SF3A2, RPSA, PRKCSH, GRSF1, HMGA2, SDHB, S100A16, PPIA, VBP1, TOMM22, INPP5D, MTA2, RPL34, EIF3D, LGALS4, CRYZ, PKP3, RPL10A, UQCRB, EEF2, NHERF1, HMGA1, PABPC4, SLTM, EIF4H, HDGF, RAD23B, ATXN2, RAB5A, RHOG, UBQLN1, H1-3, ALDOA, RPL35A, PPA2, FARSA, SLC25A11, SNU13, CARHSP1, JUP, TES, PC, DDX17, NPM3, PPIG, DSC2, PSMC3, CMC1, PSMD1, ACAT1, MYO1C, COPS3, FLNB, CDV3, ZNF280A, RAB7A, ACTN4, CTPS2, PUS1, PPP1R1B, CHORDC1, BZW1, NMT1, NDUFA2, AMOT, HADHA, RUVBL1, ANXA4, RPL35, SEC61B, CD2BP2, FASN, RPL27A, GAR1, VDAC1, HP1BP3, RPL12, RBM14, EIF4B, SLC25A5, EPRS1, SUPT16H, EIF4EBP1, PQBP1, HNRNPL, PRMT5, MYO1D, OSBPL2, ATP5F1C, S100A11, NUP93, PCNP, NDUFB4, PHB2, SNRPD3, ENO1, NAT10, SCP2, RPS8, MCM7, TXN, UHRF1, CAPZA1, SQOR, ERH, BCKDHA, HGS, EPB41L2, ADSS2, DPEP1, CANX, LUC7L2, ANXA1, AUP1, PDHX, HNRNPF, ZYX, NDUFV1, IARS1, H4C1, TSFM, GATAD2A, ARPC1B, SNW1, PSMA6, SNRNP70, TXNDC5, SGIP1, THRAP3, ASPH, DDB1, PDXDC1, KPNA2, GFUS, VAPA, PRDX4, CAPZB, MSH2, RPS5, EEF1G, CMPK1, SUCLG2, IGF2R, SNX2, S100P, ACSF2, RPS7, NUP153, ADIRF, DIS3, TPP1, TSHR, TXNRD1, CPSF7, LASP1, LSG1, GRN, ADAR, ARFGEF1, GPHN, CDC40, IK, CLDN3, PAICS, LONP2, PYM1, SNRPE, SEC24B, PSMD6, GADD45GIP1, CPOX, IGF2BP3, RPS27A, UBTF, LGALS3BP, CHID1, CBR1, ARHGEF16, PELP1, HSPD1, RPRD1A, VCL, CPSF6, SAFB2, WBP11, VDAC2, EZR, DCTN4, ILKAP, PTPN6, DPEP3, SRPRB, RPS17, RARS1, ACTG1, ATP5F1A, USP39, RPL24, EPPK1, SMARCE1, XRN2, MACROD1, HSP90B1, PMPCA, DDX47, DDX39A, NUDC, GDF15, TOP2B, GATD3, U2AF2, FIP1L1, FAM120A, RPL22L1, CPPED1
